Source: Rummagene, which extracts columns of genes from supplementary tables. Genes are given as human symbols even where the study used another organism, and not in the table's order.

Genes (16): ATXN7L1, BOK, CIART, CRAT, DPP4, GNAI1, HDHD3, IGFBP4, LAMTOR2, MLXIPL, MYORG, RXRA, SERPINA4, SIK1, SLC66A2, ZNHIT1
Column: 12072_2026_11115_MOESM1_ESM.docx-3-Gene_name

Genes (58): AGRN, ALDH8A1, ASPM, ATAD3A, ATCAY, CCDC198, CDY2B, CELA3A, CIDEB, CLSPN, DAZ4, DDO, DPYD, DVL1, EPHA2, FAAP20, FZD6, GABRE, H1-1, H1-4, H2AC11, H2AC12, H2AC4, H2AC8, H2BC11, H2BC17, H2BC3, H2BC7, H2BC8, H3C1, H3C10, H3C11, H3C3, H3C4, H4C12, H4C4, HTR1D, ICMT, IFI27L2, KIF2C, KYNU, LGALS1, LRRC28, LY6E, NEB, NLGN4Y, PAQR5, PRAMEF10, PRODH2, RBMY1J, RCC1, RFPL1, RFPL4B, RPL22, SLC25A24, TLE3, TSPY1, ULBP2
Column: 12072_2026_11115_MOESM1_ESM.docx-4-Gene_name

Paper: PMC13518457
